Paper: PMC2795978
Gene lists read by software from the paper's tables and supplementary files (Rummagene). Names were converted to human gene symbols, whatever the organism studied; row order is not kept.

Column: 1753-6561-3-S7-S76.nxml--Gene_Symbol
Caption: As a regular quality control procedure, population stratification analysis using all 53**1**  List of genes selected for analysisTNFRSF1BPADI4PTPN22FCGR3AIL1BITGAVSTAT4CTLA4IL3IL13IL4SLC22A4HAVCR1NFKBIL1HLA-DRB1LTATNFMAP3K7IP2IL6TRAF1C5DLG5MS4A1CARD15RUNX1MIFTotal
Genes (25): LTA, PTPN22, FCGR3A, HLA-DRB1, IL6, CTLA4, PADI4, ITGAV, DLG5, TNFRSF1B, MS4A1, TAB2, NOD2, HAVCR1, IL4, RUNX1, IL1B, MIF, TNF, SLC22A4, TRAF1, IL3, STAT4, NFKBIL1, IL13

Column: 1753-6561-3-S7-S76.nxml--Unnamed_0
Genes (7): PADI4, PTPN22, PTPN2, TRAF1, NFKBIL1, SLC22A4, HLA-DRB1

Column: 1753-6561-3-S7-S76.nxml--Unnamed_2
Genes (5): TRAF1, SLC22A4, HLA-DRB1, RUNX1, IL6
